Paper: PMC13553044
Source: Rummagene, which extracts columns of genes from supplementary tables. Genes are given as human symbols even where the study used another organism, and not in the table's order.

Column: v1.xml-Table_II-Subclass
Genes (13): HDAC8 SIRT5 HDAC2 HDAC7 HDAC3 HDAC5 HDAC10 SIRT2 SIRT7 SIRT3 SIRT6 HDAC9 SIRT4

Column: v1.xml-Table_II-Name
Genes (11): SIRT3 SIRT1 SIRT6 HDAC6 HDAC4 HDAC11 HDAC1 SIRT4 SIRT7 SIRT5 HDAC7
